Paper: PMC8370613 (part 1 of 2)
Source: Rummagene, which extracts columns of genes from supplementary tables. Genes are given as human symbols even where the study used another organism, and not in the table's order.

Column: pbio.3001364.s030.xlsx-4B-_DESeq2_WTp53-RNA-seq_DESeq2_differential_analysis_at_annotated_gene_regions_in_WTp53_DMSO_vs_5FU
Caption: **S4 Data**  Numerical raw data.Associated with Fig 4. File contains tabs with labels corresponding to relevant panel.(XLSX)  Click here for additional data file
Genes (812): AACS, AARS2, ABHD12, ABTB2, ACER2, ACOT13, ACP6, ACTG1, ADAM9, ADAMTS12, ADCK2, ADCY10, ADGRG2, ADRA2A, AEN, AFG1L, AFG2B, AGAP3, AGPAT3, AJM1, AKIRIN1, ALAS1, ALDH1L2, ALG10, ALOX12B, ALPP, AMH, ANK1, ANKRD11, ANKRD34A, ANLN, ANO10, ANP32E, ANXA6, AP2B1, APEX1, APLP1, APOBEC3B, APOBEC3C, APOBEC3D, APOBEC3F, AQP1, ARHGAP11A, ARHGAP11A-SCG5, ARHGAP29, ARHGAP30, ARHGEF18, ARHGEF5, ARHGEF9, ARL6IP6, ARL8A, ARSD, ASCC1, ASPM, ATAD2, ATP11C, ATP1B1, ATP23, ATP5IF1, ATP6V0B, ATP6V0C, ATP6V1E2, ATPSCKMT, AURKC, AVIL, BATF3, BAX, BBC3, BCAR1, BCKDHB, BCL7A, BCL9L, BIK, BLACAT1, BLCAP, BLOC1S2, BPHL, BRAP, BRD1, BTG3, BUB1, BUB1B, C17orf107, C1QTNF6, C1orf53, C20orf204, C22orf23, C2orf69, C8orf82, CA13, CABYR, CALR, CAMLG, CANT1, CAPN7, CASZ1, CAVIN3, CAVIN4, CBFA2T2, CC2D2A, CCDC102B, CCDC13, CCDC51, CCDC62, CCDC85C, CCDC88C, CCNC, CCND3, CCNK, CCT6B, CD101, CD226, CD274, CD81, CD99L2, CDC14B, CDC25C, CDC27, CDC42EP3, CDCA3, CDH10, CDH18, CDH26, CDIP1, CDK3, CDKN1A, CDKN3, CEACAM1, CEBPB, CEL, CENPA, CENPE, CENPF, CEP112, CEP250, CEP55, CEP57, CEP70, CFAP36, CHLSN, CIT, CKAP5, CLBA1, CLEC18B, CLEC2D, CLN8, CLNS1A, CLPTM1, CLSTN1, CMC4, CNIH2, CNOT3, COL18A1, COPA, COPG2, COQ8B, CPM, CPS1, CPSF1, CRAMP1, CRELD2, CRYZ, CSF3, CSNK1G1, CSPG4, CSRNP1, CTF1, CUL4B, CYFIP2, CYGB, CYLC1, CYP1B1, CYP2C19, CYP4X1, CYSRT1, DARS1, DCAF15, DCAF16, DCUN1D3, DCXR, DDB2, DELE1, DEPDC1, DEPDC1B, DHRS3, DHTKD1, DHX30, DIMT1, DLGAP5, DNAI3, DNAJA1, DOCK11, DOCK3, DRAM1, DRAXIN, DRP2, DSE, DUSP14, DUT, DYM, DYNC2H1, DYNC2LI1, DYRK3, E2F2, ECE1, ECPAS, ECT2, EDA, EDA2R, EDC4, EFCAB11, EFEMP1, EFNB1, EIF2A, EIF2S3, EIF3A, EIF3E, EIF4B, EIF5, ELAPOR1, ELL, ELOA, EMB, EMX1, ENTREP3, EPN3, EPPK1, EREG, ERVMER34-1, EXD2, EXOC4, EXTL2, FAM151B, FAM216A, FAS, FASTKD1, FBXO31, FBXW7, FDXR, FER1L6, FERRY3, FGFBP1, FIZ1, FKBP1B, FKBP3, FLII, FOCAD, FOXK1, FRMPD2, FRZB, FXR1, GABARAPL2, GABRR2, GADD45A, GADD45G, GAN, GASK1B, GATB, GCH1, GDF15, GDI1, GDI2, GDPD5, GGACT, GHDC, GIT1, GJB5, GLCE, GLMN, GLTP, GLUD1, GLUD2, GM2A, GON7, GPC1, GPD1, GPM6B, GPR137B, GPR141, GPR179, GPR83, GPRASP1, GRAMD1A, GRIN2C, GSTZ1, GUCA1B, GVQW3, H2AC25, H6PD, HACL2, HAUS1, HAUS4, HERC5, HESX1, HEXD, HEXIM2, HHATL, HIBCH, HLTF, HMGN5, HMMR, HMOX1, HNRNPA1, HNRNPA1L2, HNRNPLL, HOMER1, HOXC13, HRAS, HROB, HS2ST1, HSFX1, HSFX2, HSPA12A, HSPA4L, HSPB8, ICAM1, ICOSLG, IDH2, IER3, IER5, IFIT2, IFT140, IFT81, IFTAP, IGBP1, IL12RB2, IL1A, IL1B, IL20RA, IL21R, IL31RA, IMPDH2, INCA1, ING2, INKA2, INPP1, INPP5D, INTU, IPO7, IQCJ-SCHIP1, IRAK2, ISCU, ISM1, ISYNA1, ITFG1, ITGB3BP, ITGB4, IVL, JAG1, KANK3, KANSL1, KAT8, KAZN, KCNAB2, KCNE4, KCNE5, KCNK6, KCTD13, KDM5C, KDSR, KIAA0930, KIAA1217, KIAA1614, KIF11, KIF14, KIF1C, KIF20A, KIF20B, KIF4A, KLF12, KLF13, KLHL25, KNL1, KPNA1, LAMA3, LAMB3, LAMP1, LAMP3, LANCL1, LAP3, LCE1A, LCE1B, LCE1C, LCE1E, LCE1F, LEMD1, LEPROT, LGALS9B, LHFPL4, LHPP, LIF, LMF1, LOC102723996, LOC389831, LPCAT2, LRBA, LRP10, LRRC61, LRRC66, LRRN2, LSMEM1, LSR, LTA4H, LVRN, LYG1, LYN, LYNX1, LYPLAL1, MAFF, MAGEF1, MAN2A1, MAP2K5, MAPK13, MAPRE3, MARCHF3, MAZ, MCCC1, MCF2, MCTP2, MDM2, MED20, MEGF11, MEGF6, MEMO1, METAP2, MEX3A, MGRN1, MICALL1, MICB, MINK1, MIPOL1, MIS18BP1, MKI67, MLF2, MLXIP, MMP15, MMRN1, MNMIP1, MOSPD1, MPDZ, MPG, MRC1, MREG, MRNIP, MRPL45, MRPS33, MSH4, MST1R, MTA2, MVD, MYBPHL, MYH3, MYOF, MYRF, MYRFL, NACC2, NAXD, NBAS, NBDY, NDUFA5, NECAB3, NECTIN4, NEK2, NID1, NINJ1, NIPSNAP3A, NKX2-5, NLRC4, NMD3, NOTCH2NLA, NOTCH2NLB, NOX5, NRP2, NTAQ1, NTN1, NUCB2, NUDT18, NUDT8, NUP42, NUPR1, OAS2, OBSCN, OGG1, OSBPL1A, OSR1, OSTM1, OTOA, OXCT1, P2RY1, PABPC4L, PAFAH1B3, PALB2, PAPPA, PAPSS1, PAQR8, PARD6B, PARP11, PARPBP, PCBP4, PCCA, PCDH15, PCGF1, PCLAF, PCNA, PCNX4, PCYOX1L, PDE7B, PECAM1, PECR, PEG10, PFN2, PGAP3, PGF, PHLDA3, PHPT1, PHRF1, PI4K2A, PI4K2B, PIDD1, PIF1, PIGF, PIGN, PIK3C2G, PIM2, PIMREG, PISD, PLA2G12A, PLA2G4A, PLAUR, PLD5, PLEKHA3, PLEKHD1, PLEKHG1, PLEKHO2, PLIN4, PLSCR2, PMEL, PMPCB, POLA1, POLH, POLR1E, PON1, POPDC1, PPIL3, PPM1A, PPM1D, PPM1E, PPP1CC, PPP2R2D, PPP2R3C, PPP4R3A, PRCD, PRELID2, PRICKLE2, PRIM1, PRKAA1, PRKAB1, PRKACA, PRKCA, PRKCI, PRKD2, PRKX, PRMT2IP, PRMT3, PROC, PROS1, PRPSAP1, PRR11, PRSS16, PSRC1, PTGR1, PTGR2, PTP4A3, PTPRN2, PTPRU, PTPRZ1, PXDNL, RAB28, RABGAP1L, RAC3, RACGAP1, RAPSN, RASIP1, RAVER2, RBBP6, RBBP9, RBM14, RBM18, RBMX, RBMXL1, RCAN1, REEP2, RELA, REM2, RFTN2, RGS10, RGS12, RGS16, RGS20, RHBDD2, RHOD, RIMS4, RMC1, RMDN1, RMND1, RNF125, RNPEP, RPL22L1, RPS27L, RPUSD3, RPUSD4, RRM2B, RUMY1, RUMY2, RUMY3, RUMY4, RUNDC1, S100A11, S1PR3, SACK1F, SAPCD2, SBK1, SCAMP2, SCG2, SCHIP1, SCNN1A, SCRIB, SCRN2, SDC4, SEC61A1, SEC61A2, SELENOI, SELENOM, SELPLG, SEMA3E, SEPTIN10, SERBP1, SERPINB12, SERPINC1, SERPINE1, SERTAD1, SESN1, SESN2, SETD1A, SFXN3, SFXN4, SGCB, SGO2, SH3GLB2, SHMT1, SIDT1, SIPA1L2, SIPA1L3, SIRPA, SIRPB1, SIRT5, SKA2, SLC12A7, SLC15A4, SLC25A20, SLC25A24, SLC25A43, SLC2A4RG, SLC30A9, SLC31A2, SLC35F5, SLC49A4, SLC52A1, SLC60A1, SLC66A3, SLC9A3, SLITRK6, SMAD3, SMIM1, SMTN, SNORC, SON, SP4, SPACDR, SPAG16, SPATA31H1, SPDYA, SPEN, SPMIP1, SPNS1, SPON1, SPTB, SPTLC2, SRBD1, SRCAP, SRRM5, SSX2IP, ST13, ST14, ST6GALNAC4, STK26, STX3, SUCLG2, SUGCT, SYTL4, TAF12, TAF3, TBC1D22A, TCEAL8, TCF7, TCTN2, TERF2IP, TESMIN, THG1L, THSD1, TIA1, TIFA, TIGAR, TIMP1, TIPE1, TLCD3A, TLN2, TLR9, TM2D3, TM7SF3, TMBIM1, TMEM120A, TMEM141, TMEM144, TMEM170B, TMEM171, TMEM185B, TMEM230, TMEM236, TMEM81, TMEM86B, TMPPE, TMX3, TNFRSF10A, TNFRSF10B, TNFSF15, TNFSF9, TOLLIP, TOMM20, TOP1MT, TOP2A, TPRG1, TRAK1, TREM2, TRIAP1, TRIM3, TRIM7, TRIML2, TRMU, TRPC1, TRPC5OS, TRPT1, TRPV6, TSPYL4, TSSK2, TTC27, TTC39B, TTK, TTLL5, TUBB1, TXLNA, UBALD1, UBC, UCP3, UFD1, UGGT2, UNC13A, UPF3A, USB1, USF1, USO1, USP20, USP25, USP28, USP40, VHLL, VIM, VMA12, VOPP1, VWA8, VWDE, WDR31, WDR70, WFS1, WHAMM, WNK4, WRAP73, XPC, YY2, ZBED3, ZBED6, ZC2HC1A, ZC3H12D, ZC3H7B, ZDHHC12, ZFTRAF1, ZHX3, ZMAT3, ZNF219, ZNF263, ZNF277, ZNF398, ZNF44, ZNF581, ZNF614, ZNF629, ZNF678, ZNF707, ZNF746, ZNF79, ZNFX1, ZRANB3

Column: pbio.3001364.s030.xlsx-4B-_DESeq2_d40p53WTp53-RNA-seq_DESeq2_differential_analysis_at_annotated_gene_regions_in_40p53_WTp53_DMSO_vs_5FU
Caption: **S4 Data**  Numerical raw data.Associated with Fig 4. File contains tabs with labels corresponding to relevant panel.(XLSX)  Click here for additional data file
Genes (669): AACS, ABCB7, ABHD16B, ABI2, ACAD9, ACBD4, ACOT13, ACP6, ACTG1, ADAM9, ADARB2, ADCK2, ADCY10, ADGRB2, ADGRL1, ADRA2A, ADSS2, AFG1L, AGER, AJM1, AK9, ALAS1, ALDH4A1, ALDH7A1, ALDOB, ALG13, ALG6, AMH, AMIGO3, ANK1, ANKRD34A, AP2B1, AP3S1, AP4E1, APEH, APEX1, APOBEC3A, APOBEC3B, ARHGEF35, ARHGEF5, ARHGEF9, ARL15, ARL6, ARMC10, ARSD, ASCC1, ASF1B, ASPM, ATL3, ATP1B1, ATP6V0B, ATP6V1E2, ATXN10, AURKC, AVIL, BARD1, BATF3, BBS7, BCAN, BCKDHB, BET1L, BGLAP, BICC1, BLACAT1, BNIPL, BPHL, BRAP, BRD1, C11orf68, C12orf71, C1orf35, C20orf204, C2orf69, C3orf18, C8orf58, C8orf82, CA13, CAMLG, CAPN7, CASP8, CAVIN3, CAVIN4, CBFA2T2, CC2D2A, CCDC32, CCDC61, CCDC71, CCDC88C, CCDC93, CCNC, CCNE2, CCNG1, CCT6B, CD101, CD226, CD274, CD58, CD7, CD99L2, CDC14B, CDC27, CDCA5, CDH26, CDK2, CDKN1A, CENPE, CENPF, CENPQ, CENPU, CEP70, CEP83, CERS1, CFAP36, CFAP58, CFDP1, CHCHD10, CHLSN, CHML, CHPF2, CKAP5, CLBA1, CLNS1A, CNIH2, CNOT3, COA3, COPA, COPG2, COPS2, COQ8B, CPM, CPT1B, CRAMP1, CRPPA, CRYL1, CRYZL1, CSKMT, CTF1, CUL7, CXCR1, CYFIP1, CYGB, CYP2C18, CYP2C19, DAG1, DBNL, DCAF15, DCAF16, DCTN1, DELE1, DEMA1, DGKI, DGLUCY, DIMT1, DIRAS3, DMAC1, DMPK, DNA2, DNAI7, DNAJC10, DNAJC18, DOK3, DRP2, DTD2, DTWD2, DUSP11, DYNC2H1, DYNC2LI1, E2F2, E2F8, ECPAS, EDC4, EEFSEC, EFCAB14, EFEMP1, EFL1, EGLN2, EIF2A, EIF2AK2, EIF3A, EIF3C, EIF3CL, EIF4B, EIF5, ELOA, ELP2, EMB, EML2, EMSY, ENTREP3, EPM2AIP1, ERVMER34-1, ESCO2, ESR2, ESYT2, EXD2, EXOC4, FAAP100, FAM111A, FAM151B, FAM177B, FAM216A, FAM219B, FAM3A, FAM78A, FBXW7, FBXW9, FERRY3, FHDC1, FKBP3, FLII, FLRT2, FLYWCH2, FNDC10, FOCAD, FOXM1, FPGT, FRMPD1, FRMPD2, FRZB, FUT7, GABRR2, GALK2, GAN, GATAD1, GATB, GCDH, GCNA, GDF1, GDF15, GDI1, GDI2, GDPD5, GGACT, GHDC, GJD3, GLCE, GLUD2, GMDS, GMPR2, GNAT2, GPD1, GPHN, GPR137B, GPR137C, GPR141, GPR83, GPRASP1, GPRC5A, GRAMD1A, GSTZ1, GUCA1B, GUCY1B1, GVQW3, H2AC25, H6PD, HACE1, HAUS4, HDDC3, HEMK1, HESX1, HEXD, HEXIM2, HIBCH, HNRNPA1, HNRNPA1L2, HNRNPLL, HOGA1, HOMER1, HROB, HS2ST1, HSPB8, HYCC1, IARS2, ICA1, IFIT2, IFT140, IFT74, IFT81, IFTAP, IL12RB2, IL21R, IMPDH2, INCA1, INPP5D, INPP5E, ISCA2, ITGB1, ITGB1BP2, ITGB4, ITPR1, IZUMO1, JOSD2, KANSL1, KCNAB2, KCNE5, KCNK1, KCTD12, KDM1B, KDM8, KIAA1614, KIF18B, KIF20B, KIF22, KIF6, KLHL9, KRT73, LAP3, LAPTM5, LARP7, LASP1NB, LCLAT1, LEMD1, LEPROT, LHFPL4, LHPP, LHX4, LMF1, LMTK1, LRBA, LRPPRC, LRRC37B, LRRC61, LSMEM1, LSR, LVRN, LYG1, LYPLAL1, LYRM9, MAGEF1, MAP2K5, MARVELD1, MASTL, MATN3, MBIP, MBLAC2, MCCC1, MCCC2, MCF2, MCTP2, MDM2, MED9, MEGF11, MEGF6, MEMO1, METAP2, METTL23, METTL25, MEX3A, MEX3D, MICB, MIGA2, MIMS2, MIPOL1, MMP15, MMRN1, MMS19, MMS22L, MON2, MPDZ, MPG, MPI, MPP2, MRC1, MROH7, MRPL12, MRPL45, MSH4, MTG1, MVD, MYH3, MYO1A, MYOF, MYOZ3, NAA16, NAXD, NBAS, NBDY, NCAPH2, NDC80, NDOR1, NDUFA5, NECAB3, NEMP1, NFS1, NIPSNAP3A, NLRC4, NMD3, NOA1, NOSTRIN, NOTCH2NLA, NOTCH2NLB, NOTCH2NLC, NOX5, NPRL3, NSUN3, NTN1, NUBPL, NUCB2, NUDT16, NUDT18, NUDT9, NUP42, OBSCN, OSBPL1A, OSBPL7, OXCT1, P2RX2, PALB2, PAPSS1, PARP11, PCCA, PCDH1, PCNA, PCNX4, PECR, PEX7, PFN2, PGAP3, PGM2, PHF1, PHRF1, PIF1, PIGF, PIGM, PIGN, PINX1, PISD, PLA2G12A, PLA2G4A, PLAUR, PLCH2, PLPP6, PMEPA1, PMPCB, POLD3, POLD4, POLL, POLQ, POLR1E, PON1, PON3, PPM1A, PPP1CC, PPP2R3C, PRELID2, PREPL, PRKCI, PRMT2, PRMT3, PROB1, PROC, PROZ, PRR11, PSD4, PSKH1, PSMC3IP, PTGR2, PTP4A3, PTPRN2, PWWP3A, PXDNL, R3HDM4, RAB28, RABGAP1L, RABL2B, RAPSN, RASIP1, RBBP6, RBFA, RBM14, RBMX, RBMXL1, RC3H1, RELA, REXO5, RFTN2, RFWD3, RHBDD2, RIOX2, RIPK1, RMND1, RMP64, RO60, RPA1, RPRD1B, RPUSD3, RPUSD4, RRM2, RSPH9, RUNDC1, RUSC1, SAXO4, SCART1, SCG2, SCLT1, SCNN1A, SCRN2, SDHAF1, SEC23IP, SEC61A2, SELPLG, SEPTIN10, SERBP1, SERPINB12, SERPINC1, SETD1A, SETD1B, SFXN3, SFXN4, SGCB, SH3GLB2, SHPK, SIDT1, SIRPA, SIRT5, SKA2, SLC10A1, SLC15A4, SLC25A20, SLC25A3, SLC25A43, SLC30A9, SLC35F5, SLC37A4, SLC39A11, SLC66A3, SLC9A3, SLITRK6, SMARCC1, SMIM10L1, SMIM19, SMIM30, SMYD3, SNAP23, SNCA, SNORC, SOWAHA, SPAG16, SPATC1L, SPDYA, SPIN2B, SPIN3, SPMIP3, SPON1, SPTB, SPTLC2, SRBD1, SRPX, ST13, ST3GAL3, ST6GALNAC4, STARD4, STK25, STK32C, STK35, STMP1, STRN4, SUCLG2, SUOX, SUPT3H, SWSAP1, SYT2, SYTL1, TAF12, TBC1D22A, TBP, TBX15, TCF19, THADA, THAP10, THEM6, THG1L, TIA1, TICAM2, TIGAR, TIGD1, TIMM9, TIPE1, TKFC, TLN2, TLR9, TM2D3, TMEM120A, TMEM131, TMEM150A, TMEM168, TMEM171, TMEM187, TMEM230, TMEM236, TMEM38A, TMEM81, TMEM86B, TOMM20, TOP1MT, TPGS1, TPRN, TRAPPC9, TRMU, TRPC4AP, TRPC5OS, TRPT1, TSACC, TSPYL4, TSSK2, TTC27, TTC9, TUBB1, TWIST2, TXLNA, TYMS, UBE3D, UBP1, UCP3, UGGT2, UNK, UPF3A, UPF3B, UROS, USF1, USO1, USP11, USP25, USP28, USP40, USP9X, VIM, VOPP1, VPS28, VWA8, VWDE, WDR70, WHAMM, WNK4, XPR1, YY2, ZBED6, ZBTB46, ZC3H12D, ZDHHC12, ZDHHC13, ZFP90, ZFPM1, ZFTRAF1, ZGRF1, ZHX3, ZNF180, ZNF263, ZNF277, ZNF283, ZNF34, ZNF426, ZNF44, ZNF530, ZNF551, ZNF580, ZNF581, ZNF614, ZNF629, ZNF678, ZNF703, ZNF707, ZNF714, ZNF724, ZNF771, ZNF780A, ZP3, ZRANB2, ZRANB3

Column: pbio.3001364.s030.xlsx-4C-_DESeq2_WTp53_vs_d40p53WTp5-RNA-seq_DESeq2_differential_analysis_at_annotated_gene_regions_in_5FU_WTp53_vs_40p53_WTp53
Caption: **S4 Data**  Numerical raw data.Associated with Fig 4. File contains tabs with labels corresponding to relevant panel.(XLSX)  Click here for additional data file
Genes (362): AARD, AARS2, ABTB2, ACACB, ACER2, ADAMTS7, AKT3, ALOX12B, ANK1, ANLN, ANP32E, AP3S1, APLP1, APOBEC3C, ARHGAP22, ARHGAP42, ARL6IP6, ARMCX3, ASPA, ATAD2, AURKB, B3GLCT, BARD1, BAX, BBC3, BLOC1S2, BTG2, BUB1B, C21orf91, CACNG8, CAPN6, CARD18, CCDC106, CCN1, CCNA2, CCNE2, CCNG1, CCNJL, CD40, CD70, CDC42EP3, CDC42EP5, CDCA2, CDCA3, CDCA5, CDCA8, CDH10, CDH18, CDIP1, CDK2, CDKN2C, CDON, CDT1, CEACAM1, CEL, CENPL, CENPU, CENPX, CEP55, CEP85L, CIT, CKAP2L, CLIC2, COL18A1, COL27A1, CPM, CRIP2, CSF3, CSPG4, CSRP2, CYFIP2, CYGB, CYSRT1, DBNDD2, DDB2, DGLUCY, DISP2, DNAI3, DRP2, DTX3, DUSP6, DYRK3, E2F2, E2F8, ECE1, EDA2R, ELOVL3, EML2, EMP2, EMX1, ERCC6L, ERICH5, ESCO2, ESPL1, F5, FABP6, FAM111B, FAM114A1, FAM13C, FAM149B1, FAS, FAT1, FBXO22, FBXO43, FBXO5, FBXW7, FDXR, FER1L6, FGFBP1, FGFR2, FLRT2, FOXM1, FRMPD2, GADD45A, GAMT, GASK1B, GATM, GDF15, GJD3, GLDC, GLS2, GPER1, GPR143, GPR173, GPR19, GXYLT1, HAUS1, HEPH, HERC5, HJURP, HMGB2, HSD17B7, HSPA4L, IER3, IER5, IFNLR1, IL1A, INAFM2, INCENP, INKA2, INPP5D, INTS6L, INTU, IQCJ-SCHIP1, ITGAM, KANK3, KAZN, KCNK6, KEL, KIAA0930, KIF11, KIF18B, KIF20A, KIF3C, KIF4A, KIFC1, KLHL12, KLK10, KLK5, KLLN, KRT222, L3MBTL1, LAMA3, LCE1A, LCE1B, LCE1C, LCE1D, LCE1E, LCE1F, LCP1, LHX3, LHX4, LIF, LIMCH1, LMCD1, LMNB1, LMX1B, LYNX1, MAGED1, MALL, MAPK4, MARCHF2, MARCHF3, MASTL, MBOAT1, MCAM, MCUB, MDM2, METTL8, MICALL1, MIMS2, MKI67, MLLT11, MNMIP1, MOSPD1, MRGPRX3, MRGPRX4, MUC19, MYBPHL, MYRF, NDC80, NEIL3, NEK2, NID1, NKX1-2, NKX2-5, NLGN4X, NLGN4Y, NOG, NOPCHAP1, NRM, NTPCR, NUSAP1, OSBPL3, OSBPL7, OSR1, P2RX2, PAFAH1B3, PAPPA, PCBP4, PCDH1, PCLO, PCSK5, PDE4A, PEG10, PGF, PGM2, PHLDA3, PHLDB3, PHPT1, PLCD3, PLCH2, PLCL2, PLEKHG1, PLEKHO2, PLIN4, PLK3, PMEPA1, PNPO, POGLUT3, POLD3, POLH, POU3F1, PPM1D, PRC1, PRCD, PRKD2, PRSS12, PSRC1, PTCHD4, PTN, PYHIN1, RAB1A, RACGAP1, RAD54B, RALGAPB, RAMP1, RAP1GAP2, RASAL1, RBM11, RGS12, RGS16, RGS20, RHBDF2, RIMS3, RINL, RMI1, RNF144B, RPS27L, RRM2, RRM2B, RUSC1, SACK1D, SALL2, SBK1, SCEL, SCHIP1, SCML1, SCRIB, SEC31A, SERTAD1, SESN2, SGO1, SGO2, SHMT1, SKA1, SKA3, SLC2A13, SLC31A2, SLC39A6, SLC52A1, SMIM10L2A, SMTN, SPAG5, SPATA18, SPRYD4, SRSF8, SSUH2, SSX2IP, STARD4, STIL, STMN1, SUGCT, SULT1A1, SYTL4, TACC3, TAFA2, TBKBP1, TCF19, TEX9, THSD1, TIFA, TIGAR, TM7SF3, TMEM131, TMEM144, TMEM178B, TMEM185B, TMEM229B, TMEM263, TMEM68, TNFRSF10B, TNFSF9, TNNT1, TOP2A, TP53I11, TPM1, TREM2, TRIAP1, TRIM22, TRIM3, TRIM5, TRIML2, TTC9, TTK, TTYH3, TUBB, UNC13A, UNC13B, VSIG10L2, VWA1, WDR76, WFS1, WT1, XK, XPC, XPR1, ZFPM1, ZMAT3, ZNF195, ZNF219, ZNF285, ZNF320, ZNF337, ZNF433, ZNF561, ZNF568, ZNF630, ZNF724, ZNF79, ZNF829, ZNF93

Column: pbio.3001364.s030.xlsx-4E-_E2F_ES_DMSO_vs_5FU-GSEA_5FU_RNA-seq_Running_enrichment_scores_for_E2F2; pbio.3001364.s043.xlsx-S18A-_E2F_ES_DMSO_vs_5FU-GSEA_5FU_RNA-seq_Running_enrichment_scores_for_E2F2
Caption: **S4 Data**  Numerical raw data.Associated with Fig 4. File contains tabs with labels corresponding to relevant panel.(XLSX)  Click here for additional data file
Genes (196): AK2, ANP32E, ASF1A, ASF1B, ATAD2, AURKA, AURKB, BARD1, BIRC5, BRCA1, BRCA2, BRMS1L, BUB1B, CBX5, CCNB2, CCNE1, CCP110, CDC20, CDC25A, CDC25B, CDCA3, CDCA8, CDK1, CDK4, CDKN1A, CDKN1B, CDKN2A, CDKN2C, CDKN3, CENPE, CENPM, CHEK1, CHEK2, CIT, CKS1B, CKS2, CSE1L, CTCF, DCK, DCLRE1B, DCTPP1, DDX39A, DEK, DEPDC1, DIAPH3, DLGAP5, DNMT1, DONSON, DSCC1, DUT, E2F8, EED, EIF2S1, ESPL1, EXOSC8, EZH2, FASTKD4, GINS1, GINS3, GINS4, GSPT1, H2AX, H2AZ1, HELLS, HMGA1, HMGB2, HMGB3, HMMR, HNRNPD, HUS1, ILF3, ING3, IPO7, KIF18B, KIF22, KIF2C, KIF4A, KPNA2, LBR, LIG1, LMNB1, LUC7L3, LYAR, MAD2L1, MCM2, MCM3, MCM4, MCM5, MCM6, MCM7, MELK, MKI67, MLH1, MMS22L, MSH2, MTHFD2, MXD3, MYBL2, MYC, NAA38, NAP1L1, NASP, NBN, NCAPD2, NME1, NOLC1, NOP56, NUDT21, NUP107, NUP153, NUP205, ORC2, ORC6, PA2G4, PAICS, PAN2, PCNA, PDS5B, PHF5A, PLK1, PLK4, PMS2, PNN, POLA2, POLD1, POLD2, POLD3, POLE, POLE4, POP7, PPM1D, PPP1R8, PRDX4, PRIM2, PRKDC, PRPS1, PSIP1, PSMC3IP, PTTG1, RACGAP1, RAD1, RAD21, RAD50, RAD51AP1, RAD51C, RAN, RANBP1, RBBP7, RFC1, RFC2, RFC3, RNASEH2A, RPA1, RPA2, RPA3, RRM2, SHMT1, SLBP, SMC1A, SMC3, SMC4, SMC6, SNRPB, SPAG5, SPC24, SPC25, SRSF1, SRSF2, SSRP1, STAG1, STMN1, SUV39H1, SYNCRIP, TACC3, TCF19, TFRC, TIMELESS, TIPIN, TK1, TMPO, TOP2A, TP53, TRA2B, TRIP13, TUBB, TUBG1, UBE2S, UBE2T, UBR7, UNG, USP1, WDR90, WEE1, XPO1, XRCC6, ZW10

Column: pbio.3001364.s040.xlsx-S14A-_DESeq2_WTp53WTp53-RNA-seq_DESeq2_differential_analysis_at_annotated_gene_regions_in_WTp53_WTp53_DMSO_vs_Nutlin
Caption: **S14 Data**  Numerical raw data.Associated with S14 Fig. File contains tabs with labels corresponding to relevant panel.(XLSX)  Click here for additional data file
Genes (159): ABCA12, ADAMTS7, AKR1B10, ANK1, ANKK1, ANKRD33B, ANKRD65, APOBEC3C, ARL14, ARRB1, ASPA, AURKB, BAG3, BAX, BLNK, C17orf58, C1orf74, CABYR, CALML3, CAMK2G, CCNA1, CCNK, CD70, CDCA7L, CDK4, CDKN1A, CEBPG, CEL, CENPM, CHTF18, CLCA2, CLN8, COL27A1, COL2A1, CPM, CROT, CSPG4, CYFIP2, CYGB, CYP4F2, CYP4F3, CYRIA, DDB2, DNAI3, DUSP14, DUSP3, E2F1, EGLN3, ELAPOR1, EMP2, EPN3, ERFE, EXOSC8, FDXR, FGF1, FRMPD2, GADD45A, GIT1, GJB2, GM2A, GPR87, GPRIN1, GPT2, GREB1, H2AX, HAUS1, HES2, HHAT, HMCN2, HMGN5, ID1, INKA2, INPP5D, IRF6, IRX3, IVL, KCTD15, KHK, KIF21B, KLHL30, LCE1A, LCE1B, LCE1C, LCE1D, LCE1E, LCE1F, LDB1, MAPKBP1, MCM5, MDM2, MICALL1, MUC19, MYBL2, NCS1, NECTIN4, NGEF, NHLH2, NID1, NRM, PADI4, PAGR1, PAQR4, PI4K2A, PIDD1, PKMYT1, PLAT, PLCH2, PLK2, PLXNB3, PRKAB1, PSAT1, PTCHD4, PYHIN1, RALGDS, RAP2B, RFC2, RFC4, RGS12, RGS20, RIC3, RMI2, RNASE7, RNASEH2A, RPS27L, SAPCD2, SEMA3B, SEPTIN4, SESN1, SIAH2, SIRPB2, SNN, SORCS2, SPATA18, SPRYD4, SSRP1, STC2, SUGCT, TEDC2, TLNRD1, TMEM63B, TNFRSF10C, TP53I11, TP53I3, TP53INP1, TRAF3IP3, TRIAP1, TRIB3, TRIM22, TRIML2, TSEN15, UBE2S, VCF1, VLDLR, XPC, ZMAT3, ZNF367, ZNF383, ZNF441, ZNF561

Column: pbio.3001364.s040.xlsx-S14B-_IPA_p53-IPA_of_p53_Signalling_network_results_Highlighted_in_orange_are_the_values_used_in_the_heatmap_Additional_information_on_the_pathway_is_provided
Caption: **S14 Data**  Numerical raw data.Associated with S14 Fig. File contains tabs with labels corresponding to relevant panel.(XLSX)  Click here for additional data file
Genes (96): ADGRB1, AKT1, AKT2, AKT3, APAF1, ATM, ATR, BAX, BBC3, BCL2, BCL2L1, BIRC5, BRCA1, CASP6, CCND1, CCND2, CCNG1, CCNK, CDK2, CDK4, CDKN1A, CDKN2A, CHEK1, CHEK2, COQ8A, CSNK1D, CTNNB1, DRAM1, E2F1, EP300, FAS, GADD45A, GADD45B, GADD45G, GNL3, GSK3B, HDAC1, HDAC9, HIF1A, HIPK2, JMY, JUN, KAT2B, MAPK14, MAPK8, MDM2, MDM4, MED1, PCNA, PERP, PIAS1, PIDD1, PIK3C2A, PIK3C2B, PIK3C2G, PIK3C3, PIK3CA, PIK3CB, PIK3CD, PIK3CG, PIK3R1, PIK3R2, PIK3R3, PIK3R4, PIK3R5, PIK3R6, PLAGL1, PMAIP1, PML, PPP1R13B, PRKDC, PTEN, RB1, RRM2B, SCO2, SERPINB5, SERPINE2, SFN, SIRT1, SNAI2, ST13, STAG1, THBS1, TIGAR, TNFRSF10A, TNFRSF10B, TOPBP1, TP53, TP53AIP1, TP53BP2, TP53I3, TP53INP1, TP63, TP73, TRIM29, WT1

Column: pbio.3001364.s043.xlsx-S18B-_IPA_Upstream_WT_vs_d40WT-IPA_identified_upstream_regulators_from_5FU_RNA-seq_5FU-WTp53_vs_5FU-_40p53_WTp53
Caption: **S17 Data**  Numerical raw data.Associated with S18 Fig. File contains tabs with labels corresponding to relevant panel.(XLSX)  Click here for additional data file
Genes (31): ATF3, ATF4, BCL6, BMI1, BRD7, CCND1, CDKN2A, CEBPB, E2F2, E2F3, ETS2, FOXM1, IFI16, KDM5B, MITF, MYC, NUPR1, RB1, SMAD4, SMAD7, SMARCA4, SMARCB1, SPI1, TBX2, TCF3, TF, TP53, TP63, TP73, YAP1, ZBTB33

Column: pbio.3001364.s043.xlsx-S18C-_IPA_Upstream_Scatter-IPA_IPA_identified_upstream_regulators_from_the_5FU_RNA-seq_data_WTp53_DMSO_vs_5FU_vs_40p53_WTp53_DMSO_vs_5FU
Caption: **S17 Data**  Numerical raw data.Associated with S18 Fig. File contains tabs with labels corresponding to relevant panel.(XLSX)  Click here for additional data file
Genes (68): ATM, BCAS2, BRCA2, BRD7, CD24, CDK19, CDKN1A, CDKN2A, CHEK1, COL1A2, CRTAP, E2F4, EFEMP1, EIF4E, EP400, ERBB2, ESR1, FOXM1, GDF15, HIPK2, IFI16, IGF1, IL18, LETMD1, LIN9, MAP4K4, MDM4, MEF2C, MELK, MLYCD, MMP1, MYBL2, MYOD1, NELFA, NELFCD, NELFE, NME3, NUPR1, OGA, PBRM1, PIERCE1, PLN, PTGER2, PYHIN1, RABL6, RAD9A, RAE1, RFFL, RLIM, RNF34, RSU1, SCAP, SLC29A1, SNW1, SPAG9, SRCAP, TBX2, TCF4, TFAP4, TGM2, TOB1, TOPORS, TP53, UCP1, USP42, ZBTB17, ZFYVE16, ZNF451

Column: pbio.3001364.s028.xlsx-2A-Gene_DESeq2_d40p53WTp53-PRO-seq_DESeq2_differential_analysis_at_annotated_gene_regions_in_40p53_WTp53_DMSO_vs_Nutlin; pbio.3001364.s036.xlsx-S9C-_Gene_DESeq2_d40p53WTp53-PRO-seq_DESeq2_differential_analysis_at_annotated_gene_regions_in_40p53_WTp53_DMSO_vs_Nutlin
Caption: **S2 Data**  Numerical raw data.Associated with Fig 2. File contains tabs with labels corresponding to relevant panel.(XLSX)  Click here for additional data file
Genes (266): ACADVL, ADAM9, ADAMTS7, ADCK5, AGFG1, AGPS, AHCTF1, AKAP6, ANKRD17, ANKRD28, ANKRD36, ANXA1, APOBEC3F, ARAP1, ARID2, ARVCF, ASCC3, ASPM, ATAD1, ATF2, ATF4, ATF7IP, ATN1, ATP11B, ATP13A3, BAHCC1, BARD1, BAX, BRD10, BSCL2, BTG2, C2CD5, CALR, CAVIN3, CCDC91, CCDC97, CD68, CDC73, CDK1, CDKAL1, CDKN1A, CDYL, CEP57L1, CGRRF1, CHD1, CHID1, CHMP2A, CHMP4A, CHTF18, CKS2, CLDN15, CLIP4, CNN2, CNOT2, COP1, CSNK1G3, CSTF3, CTC1, CUL7, DDIAS, DDIT4, DDX41, DENND1B, DHX15, DHX36, DIAPH3, DLG1, DNAJB1, DOCK7, DOK3, DYNC1I2, ECT2, EDC4, EHBP1, EIF3E, EMC2, EPC2, ERBIN, ERGIC2, ETNK1, FAM43A, FANCL, FARSA, FBXW11, FBXW7, FERMT3, FGFR1OP2, FLAD1, FLNA, FLOT1, FUBP1, GALE, GDF15, GMFB, GPHN, GRAMD4, GSK3B, GSTCD, GSTT2, GSTT2B, H1-2, H1-4, HSPA5, IER3, IL6ST, INPP4B, INPP5D, INTS13, INTS6, ITGB1, JUNB, KCTD2, KDM6B, KIAA0825, KLHL2, KMT2C, KRT18, LCLAT1, LEMD3, LRPPRC, LRRC40, LYPLA2, MACROD1, MAP3K11, MAP3K7, MAP4K5, MBNL1, MED13L, MEPCE, MLF2, MNAT1, MOV10, MRPL13, MTA2, MTREX, MTX2, MYL12A, MYO9A, NAF1, NAP1L1, NCKAP1, NDFIP2, NDOR1, NIPBL, NOTCH1, NUP58, OR1F1, ORC4, P2RY11, P4HB, PAPOLA, PCNX1, PDS5B, PDZRN4, PHF20L1, PHF3, PHIP, PHLDA3, PICALM, PLCH2, PLEC, PLOD1, POLR2A, POT1, POU2F1, PPAN, PPAN-P2RY11, PPP2R2A, PRMT1, PRPF40A, PRRC2C, PTBP2, PTCH2, PTEN, PTMA, PUM2, RAC2, RAD21, RANBP17, RAP1GDS1, RASA2, RASAL2, RBMS3, RFESD, RHOD, RIC1, RICTOR, RNF145, RNGTT, ROS1, RPS27A, RSRC1, S100A16, SASS6, SBNO2, SCAND3, SCEL, SEC24B, SEPTIN7, SFN, SFXN5, SGK1, SH2D2A, SHOC2, SLC4A7, SMCHD1, SNX13, SORCS2, SP3, SPACA6, SPRED1, SRSF11, SS18, STK3, STXBP2, STXBP5, SUPT20H, SYCE2, SYT8, SYTL1, TANC2, TBCA, TBL3, TCERG1, TFG, THOC6, TMEM107, TNFRSF6B, TNPO1, TONSL, TOP2B, TP53I11, TP53I3, TRIM33, TSTD1, TUBB4B, U2SURP, UBE2E2, UBE3A, UBXN2B, UCHL5, UGGT2, URI1, USP25, VAPA, VPS13A, VPS13B, VRK1, VWA7, WAC, WDR36, YJEFN3, YTHDC1, ZC3H12C, ZC3H13, ZDHHC21, ZFPM1, ZNF148, ZNF267, ZNF425, ZNF580, ZNF581, ZNF644, ZNF680, ZNG1B, ZZZ3

Column: pbio.3001364.s042.xlsx-S17B-_DESeq2_WTp53WTp53-RNA-seq_DESeq2_differential_analysis_at_annotated_gene_regions_in_WTp53_WTp53_DMSO_vs_5FU
Caption: **S16 Data**  Numerical raw data.Associated with S17 Fig. File contains tabs with labels corresponding to relevant panel.(XLSX)  Click here for additional data file
Genes (309): ABHD16B, ACAD11, ACER2, ACP6, ADAM9, ADCK2, ADCY10, ADGRL1, AFG1L, AGAP3, ALDOB, ALOX12, AMH, ANK1, ANLN, ARHGEF35, ARHGEF5, ARHGEF9, ASL, ASPM, ATP6V0C, AURKC, BCKDHB, BRD1, BUB1B, C1QTNF6, C22orf23, CA13, CAVIN3, CAVIN4, CC2D2A, CCDC13, CCDC18, CCDC88A, CCDC88C, CCT6B, CD226, CD7, CD99L2, CDC25C, CDC27, CDCA3, CDH26, CDKN3, CEL, CENPE, CENPF, CEP57, CEP70, CFAP36, CFAP58, CHML, CKAP5, CLBA1, CLEC18B, CLNS1A, CNOT3, COPG2, COQ8B, CPM, CRYZL1, CTF1, CUL7, CYGB, CYP1B1, DCAF16, DELE1, DEPDC1, DGKI, DIMT1, DLGAP5, DNAJC10, DRP2, DYNC2LI1, ECPAS, ECT2, EDC4, EFL1, EIF3E, EIF4B, EIF5, EMB, EXD2, FAHD2A, FBXW7, FKBP3, FLII, FOCAD, FOXK1, FRZB, GABRR2, GAN, GDAP1, GDF15, GIT1, GLCE, GNAT2, GPC1, GPR83, GSTZ1, HAUS4, HEMK1, HEXD, HEXIM2, HIBCH, HMGN5, HMMR, HNRNPA1, HNRNPA1L2, HNRNPH3, HNRNPLL, HOGA1, HRAS, HS2ST1, HYCC1, ICA1, ICE2, IFT140, IFT81, IMPDH2, INCA1, INPP5D, ISM1, ITGB1, ITGB1BP2, ITGB3BP, ITGB4, KCNE5, KIAA1614, KIF14, KIF18A, KIF20B, KIF4A, KLF12, LAMP1, LANCL1, LAP3, LCE1B, LCE1C, LCE1E, LCE1F, LEMD1, LHFPL4, LHPP, LMF1, LPCAT2, LRBA, LRRC61, LSMEM1, LVRN, LYPLAL1, MCCC1, MDM2, MEGF6, METAP2, MGRN1, MICAL1, MICALL1, MIER2, MIPOL1, MLH1, MMRN1, MPDZ, MSH4, MST1R, MVD, NAXD, NBAS, NBDY, NDUFA5, NECAB3, NEK2, NID1, NIPSNAP3A, NMD3, NTN1, NUDT18, OBSCN, OSBPL1A, OXCT1, PABPC1L, PALB2, PARPBP, PECR, PFN2, PHF12, PHRF1, PI4K2B, PIF1, PIGN, PIMREG, PISD, PLA2G12A, PLEKHD1, PLSCR2, PMCH, POLD4, PON3, PPM1A, PPP2R3C, PRCD, PRELID2, PRICKLE2, PRKAA1, PRKCI, PRMT3, PROC, PRR11, PRSS16, PSD4, PTGR2, PTK6, PTP4A3, PXDNL, R3HDM4, RAB28, RABGAP1L, RAPSN, RASA1, RBM14, REEP2, RELA, RFTN2, RGS16, RHBDD2, RMDN1, RMND1, RPUSD3, RUMY1, RUMY2, RUMY3, RUMY4, RUNDC1, SCFD1, SCNN1A, SCRN2, SELPLG, SEPTIN10, SERPINB12, SERPINC1, SERPINE1, SETD1A, SGO2, SH3GLB2, SIPA1L3, SIRT5, SLC30A9, SLITRK6, SMIM19, SPAG16, SPEN, SPON1, SPTLC2, SRBD1, SRCAP, SRRM2, STARD4, SYTL1, TAF3, TAF9B, TENT2, THG1L, TIA1, TIGAR, TIPE1, TKFC, TLCD3A, TMEM230, TMEM236, TMEM81, TMEM86B, TMPPE, TMX3, TNFRSF10C, TOP2A, TP53I11, TRMU, TTC27, TXLNA, UBE2O, UGGT2, USF1, USO1, USP28, USP40, VIM, VMA12, VWA8, VWDE, WDR70, WHAMM, YY2, ZC2HC1A, ZC3H12B, ZC3H12D, ZDHHC12, ZDHHC21, ZNF263, ZNF277, ZNF398, ZNF490, ZNF614, ZNF629, ZNF678, ZNF707, ZNF8, ZNF837, ZRANB2, ZRANB3
